Paper: PMC12432371
Gene lists read by software from the paper's tables and supplementary files (Rummagene). Names were converted to human gene symbols, whatever the organism studied; row order is not kept.

Column: mmc1.pdf-9-Antibody_dye; mmc2.pdf-43-Antibody_dye
Genes (7): RLBP1, GAPDH, TPP1, LAMP2, HSPD1, TOMM20, LAMP1
